Source: Rummagene, which extracts columns of genes from supplementary tables. Genes are given as human symbols even where the study used another organism, and not in the table's order.

Genes (5): TP53, KIT, EGFR, NRAS, JAK3
Column: 10637_2013_1_MOESM1_ESM.doc-5-Gene
Caption: Patients were withdrawn from the study if they failed to recover to grade ≤**1**  (DOC 85.5 kb)

Paper: PMC3771370
